Paper: PMC5752201
Source: Rummagene, which extracts columns of genes from supplementary tables. Genes are given as human symbols even where the study used another organism, and not in the table's order.

Column: elife-29815-fig2-data1.xlsx-Sheet1-RNA; elife-29815-fig3-figsupp1-data2.xlsx-Sheet1-mRNA; elife-29815-fig3-figsupp1-data4.xlsx-Sheet1-mRNA; elife-29815-fig3-figsupp1-data3.xlsx-Sheet1-mRNA; elife-29815-fig3-data1.xlsx-Sheet1-mRNA
Caption: based on the GO pathways, showed significant co-localization with P-bodies (Figure 2B and C, **Figure 2—source data 1**)  Data used for plotting.Files contains data for panel C of Figure 2
Genes (5): AIM2, ATPAF1, MRPL38, SLC12A1, TPI1
